Paper: PMC5616204
Source: Rummagene, which extracts columns of genes from supplementary tables. Genes are given as human symbols even where the study used another organism, and not in the table's order.

Column: main.nxml--Primer
Caption: master mix; Roche, Rotkreuz, Switzerland. The sequences of the used primers are shown in **Table 1**  Sequences of used qPCR primersGAPDHATF4BiPXBP-1sNOXACHAC-1TNF-αFRA-1CHOPCFOSPUMACJUNBIMCMYCGADD34DNAJB9JUND
Genes (9): ATF4 BBC3 BCL2L11 DDIT3 DNAJB9 GAPDH JUND PMAIP1 PPP1R15A
